Source: Rummagene, which extracts columns of genes from supplementary tables. Genes are given as human symbols even where the study used another organism, and not in the table's order.

Genes (8): AR, BUB1B, GAPDH, HP1BP3, HPRT1, KLK3, SPIN4, UBE2C
Column: 41388_2019_696_MOESM1_ESM.docx-2-RT-PCR
Caption: purity of >90% was considered as pure. AON sequences are listed in Supplementary Table **S1**  Supplementary Tables

Paper: PMC6756119
